Paper: PMC5487855
Source: Rummagene, which extracts columns of genes from supplementary tables. Genes are given as human symbols even where the study used another organism, and not in the table's order.

Column: 439_2017_1804_MOESM1_ESM.docx-3-Gene_name
Caption: Supplementary material 1 (DOCX 252 kb)
Genes (6): ATP2B2, CASR, FHL1, GATA3, PTH2, STC1
